Paper: PMC12373384
Source: Rummagene, which extracts columns of genes from supplementary tables. Genes are given as human symbols even where the study used another organism, and not in the table's order.

Column: v1.xml-Table_1-CODEX_MARKER
Genes (30): ADIPOQ ATXN1 CALD1 CALU CD200 CD4 CD68 CD8A CORIN CYP26B1 DES DPP4 ITGB1 KRT15 KRT19 LEF1 MYH11 PDGFRA PECAM1 PIEZO1 PIEZO2 PLIN1 PRDM1 PTK2 PTPRC ROBO2 SOX9 TAGLN VIM YAP1
